Gene lists read by software from the paper's tables and supplementary files (Rummagene). Names were converted to human gene symbols, whatever the organism studied; row order is not kept.

Genes (96): ACVRL1, ADAMTS2, APOBEC3B, ARFGAP3, ARMCX1, B3GNT5, BTBD3, CALML4, CARD19, CAV2, CDC50B, CDK17, CFAP410, CFH, CHSY1, CIMAP1B, CLEC11A, CMPK2, COL6A3, CPNE8, CREB5, DCUN1D3, DENND3, DTNB, DYNLT1, ETFRF1, F3, FAM13A, FAM20C, FOSL2, GAS2L1, GAS7, GNA15, GPR137B, GTF2IRD1, GUCY1B1, HEY1, HGF, HSPA1A, IFI6, IFIT1, IL1R1, IL2RB, IRAK2, JAG1, KCNN3, KIAA0930, LAMB1, LGALS3, LZTS1, MAFF, MAPK6, MAST2, MXD1, MXRA5, MYLIP, MYO10, N4BP1, NCKAP1, NEFH, NHSL1, NLRP3, PCSK5, PFKFB4, PLOD1, PLOD2, PMP22, PROS1, PSEN2, RAB13, RCN1, RGS1, RHOBTB1, RIN2, RNF144A, RXRA, SCARF1, SCO2, SGMS2, SLC11A2, SLC16A3, SLC2A3, SLCO3A1, SMIM3, SPON1, SPON2, TACC2, TBC1D8B, TCIM, TMEM45A, TNS1, UBR3, UNC13B, VPS37C, WIPI1, ZFYVE16
Column: BLOODA_ADV-2023-012291-mmc1.xlsx-Sheet1-CD37_inv_corr_top100_GSE10846_CHOP_ABC

Genes (96): ABCF2, ADISSP, AFF3, ANKRD16, ANP32A, AP2A1, APBB1IP, ARHGAP24, ARHGDIA, ARID1A, ATP2A3, BANF1, BCL11A, CARD11, CBX4, CCDC61, CD24, CD37, CDC37, CNOT3, CUTC, CXXC5, CYB561A3, DDB1, DDX11, DEDD, DGKA, EEF1G, EEFSEC, EMC10, EPN1, ERCC2, FOXP1, FUZ, GABRB2, GANAB, GDI2, GMIP, GPD1L, GRHPR, HDAC10, HNRNPUL1, IKZF1, INO80E, IRF3, KIAA0040, KLHDC3, KLHL14, LIMD2, MEN1, MTMR1, NAA40, NIBAN3, NOP53, OTUB1, PEX11B, PEX16, PHF23, PKN1, PNKP, POLM, POLR2E, POLR2J, PPP1CA, PPP1R9B, PPP2R1A, PPP5C, PRPF31, PSME3, PTBP1, RANBP3, RNF126, RNF40, RPA1, RPS23, SAE1, SCAF1, SH3BP5, SH3GLB2, SLC12A9, SNX17, SPHK2, SPIB, SSRP1, STAT6, TBCB, TCF4, TMEM259, TRAF4, TRIM28, UBE2M, UCP2, YWHAE, ZFPL1, ZNF134, ZNF777
Column: BLOODA_ADV-2023-012291-mmc1.xlsx-Sheet1-CD37_pos_corr_top100_GSE10846_CHOP_ABC

Genes (94): ABI3BP, ACP2, ACTN1, ACVRL1, ADAMTS2, AGAP1, AGAP3, AOC3, APP, ARHGEF10L, ARHGEF17, ARRB1, ATOX1, AVPI1, BACE1, CA12, CCL5, CD63, CDA, CEBPB, COXFA4L3, CRISPLD2, DENND2B, DOCK4, DSE, EMILIN1, FAM20A, FAM20C, FOSL2, FPR1, FUCA2, GAS2L1, GNAQ, GPR84, GUCY1B1, GZMB, HAS2, HIC1, HK3, IRAK3, ITGA5, KIFC3, LBP, LRMDA, LTBR, MAFF, MRAS, MT1E, MT1F, MT1G, MT1H, MT1HL1, MT1X, MT2A, NDRG1, NFIC, NHS, NKG7, NLRC4, NNMT, NR1H3, OAZ3, PHLDA2, PLAUR, PLD1, PLEKHG3, PLOD2, PLXND1, RAB13, RAB20, RAB32, RBPMS, RCN1, RND3, RRAS, SDSL, SELENOM, SIRPB2, SLAMF8, SLC16A3, SLC7A7, SMARCD3, SMIM3, SOCS3, SPHK1, SYDE1, TDO2, TMEM51, TMSB10, TTYH2, TYMP, VASH1, VPS37C, ZNF438
Column: BLOODA_ADV-2023-012291-mmc1.xlsx-Sheet1-CD37_inv_corr_top100_GSE10846_CHOP_GCB

Genes (97): APPL1, ATOSA, ATP2A3, BACH2, BCL11A, BCL6, BCL7A, BLK, BUB3, CD37, CD79A, CD79B, CHD4, CLPTM1L, COX7C, CREB1, EEF1G, EIF3A, EIF3E, EIF4B, ELP2, ERG28, EZR, FKRP, FLI1, GDI2, HEXIM2, HMGB1, HSP90AB1, IDH3B, INTS8, IQCB1, IRF8, KLHL12, KLHL14, LRRC41, LUC7L2, MAP2K2, MAU2, MGAT3, MICAL3, MS4A1, NCOA3, NCOA5, NEIL1, NEK9, NOP53, NPIPB3, OSBPL10, PABPC1, PALM2AKAP2, PDE7A, PEX11B, PHF23, PIGN, PLEKHA2, PRPF31, PSPC1, PXK, QSOX2, RAD17, RALGPS2, REL, RMND5A, RPL10A, RPL17, RPL24, RPL3, RPL6, RPL8, RPS2, RPS5, RPS6, RPS7, RPS9, SAE1, SENP2, SINHCAF, SS18, STRBP, SYPL1, TAF11, TAF4, TAF7, TFCP2, TJAP1, TRRAP, UPF1, UPF3A, USP34, WEE1, YLPM1, ZBTB5, ZCCHC3, ZCCHC7, ZFC3H1, ZNF608
Column: BLOODA_ADV-2023-012291-mmc1.xlsx-Sheet1-CD37_pos_corr_top100_GSE10846_CHOP_GCB

Genes (94): AKAP7, ANKRD22, APOC1, APOC2, ATG5, AZI2, C1orf54, C8orf76, C9orf72, CCRL2, CD3D, CD3G, CD46, CD63, CFH, CHMP5, CLEC2B, CLIC2, CLIP4, CNIH4, COQ10B, COXFA4L3, CPNE8, CXCR6, DYNLT1, EMC7, ERLEC1, ETV7, FAM8A1, FBXL5, GADD45G, GAS2L3, GOLT1B, GPX1, GUCY1B1, GZMA, GZMM, HEXB, HNMT, HYKK, IL15, IL18RAP, KATNBL1, KCNE3, KLRD1, LAMP2, LEPROTL1, LGALS3, LRMDA, LST1, LY96, MGAT4A, MPC1, NNMT, NUDT12, PEX13, PKD2L1, PRAC1, PTPRN2, RAB32, RGCC, RHOD, RILP, RNF149, RPS27L, RWDD1, S100A8, SELENOK, SELENOM, SERTAD1, SGK3, SH2D1A, SLC31A1, SLC35A1, SMIM3, SPRING1, ST6GALNAC3, STOM, STX12, TDO2, TMIGD2, TMSB10, TNFSF10, TNFSF13B, TPMT, TRAT1, TTC39B, TVP23B, TXN, UPP1, VAMP5, ZFYVE16, ZG16B, ZNF77
Column: BLOODA_ADV-2023-012291-mmc1.xlsx-Sheet1-CD37_inv_corr_top100_GSE10846_RCHOP_ABC

Genes (98): ABHD14B, ACD, ALDH18A1, AP1M1, ARHGAP17, ARHGAP19, ARHGAP24, BCL11A, CARD11, CCDC61, CD37, CD79A, CDCA7L, CHAMP1, CSNK2A1, CTCF, CXXC5, CYB561A3, CYFIP2, DHTKD1, DNAAF10, DNAAF5, DNMBP, ECH1, EIF2AK1, EIF4H, ERP29, FBL, FBRSL1, FOXP1, GAR1, GTF2H4, HMG20A, HMGA1, HNRNPA0, HNRNPR, IRF3, KIAA0040, KIF11, KLHL14, LARP4B, LIG1, LUC7L2, MAP3K20, MAPRE2, MCM2, MCM5, MCM7, MEPCE, METTL13, MMS19, MTA1, MTMR1, NCAPD2, NCOA3, NELFA, NELFB, NFKBID, NIBAN3, NOP53, ODF2, OXA1L, PABPN1, PARN, PCNX4, PDXP, PLEKHG1, POLD1, POLD2, POU2F2, PPP2R1A, PRCC, PSME3, RAC2, RAPGEF1, RBM38, RBM42, RNPS1, RPA1, SF3B4, SH2D3C, SH3BP5, SLC38A1, SMC6, SNRPA, SPIB, SRSF1, SS18, SUPT5H, TACC3, TMEM131L, TRIM28, TUBB, ZNF227, ZNF296, ZNF407, ZNF580, ZNF804A
Column: BLOODA_ADV-2023-012291-mmc1.xlsx-Sheet1-CD37_pos_corr_top100_GSE10846_RCHOP_ABC

Genes (95): ADGRA3, ADGRL4, ANGPT1, ANKRD28, ANKRD9, ANO5, ARAP3, ARMCX1, ASPH, ATP10A, ATP8B1, BLVRB, C1orf54, CCL8, CFH, CHSY3, CLEC11A, CLEC2B, CNN3, COPZ2, DEPDC7, DNAJC1, DSE, DYNLT1, ENTPD3, ERLEC1, FAR2, FAT4, FHL5, FKBP7, GBP3, GLDN, GPRC5C, GPX8, GSTM5, HBM, HECTD2, HEY2, IFI27, IFI44, IFI6, IFTAP, KCNAB1, KCNJ15, LARP6, LGALS1, LGALS3, LRRC17, LRRC49, ME1, MPPED2, MPZL2, NNMT, OSR1, P3H3, PAM, PCDH18, PDGFA, PEG3, PHLDA1, PLAAT3, PLAC9, PON2, PPP1R3C, PRKD1, PROCR, PRSS35, PTH1R, RAB23, RAB32, RCN1, RGS17, RGS3, RHOBTB1, RNF11, SEC24D, SLC35F5, SMARCD3, STARD13, STON2, TBX2, TBX3, TCEA3, TMEM178A, TMEM181, TMEM88, TMSB10, TNFAIP6, TNFRSF19, TRIM6, TSPAN2, TUBA1A, USP33, WFDC1, ZNF25
Column: BLOODA_ADV-2023-012291-mmc1.xlsx-Sheet1-CD37_inv_corr_top100_GSE10846_RCHOP_GCB

Genes (99): AATF, ABHD14B, AKAP8L, ANP32A, APBB1IP, ARFGAP2, ARHGDIB, ATP2A3, BCL11A, BLK, CD37, CD79A, CDK2AP2, CFL1, CKAP5, CLK3, CLPTM1L, CNPPD1, CORO1A, CRKL, CSTF1, CXCR4, CXCR5, CYB561A3, CYFIP2, DAXX, DDX41, DEPDC5, EEF1G, EFTUD2, EIF3D, EIF4H, FARSA, FLOT2, GGA2, GPI, GRK6, HCLS1, HIGD2A, HLA-DOA, HMGA1, IFNLR1, IKZF1, IL16, IL2RG, LARP4B, LIMD2, LRRC41, LTB, MAD1L1, MAP4K1, MAP4K2, MCM5, MEN1, NCOA3, NCOA5, NDRG3, NOP53, NUP62, PGLS, PLCG2, POU2AF1, POU2F2, PPP2R1A, PRPF31, PSME3, PTDSS1, PTK2B, PTPRCAP, PVRIG, PYCR2, RAC2, RASSF2, RBM38, RCSD1, RHOH, RPL19, RPL3, RPL4, RUNX3, SASH3, SEPTIN9, SLAMF6, SLC25A39, SLC35A4, SLC38A1, SMAP2, SNRPA, SPIB, SUGP1, SYNGR2, TBC1D10C, TDP1, TKT, TMED8, TRIM28, UBL7, UCP2, ZNF296
Column: BLOODA_ADV-2023-012291-mmc1.xlsx-Sheet1-CD37_pos_corr_top100_GSE10846_RCHOP_GCB

Genes (277): ABAT, ABCA2, ACAP1, ACTR3B, ADAM17, ADAMTS3, ADAP2, ADPRHL1, AIDA, AK2, ANKRD27, ANKRD36, ANKS1B, ARHGAP21, ARL6IP5, ASPG, ASXL2, ATP11A, ATP6V1C2, ATXN2L, BCOR, BRD9, BTBD3, CA12, CABP4, CACNA1A, CACNA2D1, CAMSAP1, CAPN14, CAPN2, CASTOR2, CATSPERG, CCDC122, CCDC188, CCDC97, CCN2, CCT6B, CD300LF, CDC14B, CDHR3, CEP152, CEP295, CEP68, CHCHD3, CIC, CNNM2, COL12A1, COL16A1, COL4A2, COL4A6, COL6A3, CPM, CPN1, CPPED1, CROCC, CRYBB2, CUBN, CUL7, CXorf65, CYP2A13, CYP2C19, CYP2S1, CYP4A11, CYTH4, DAD1, DDX23, DENND2A, DGAT2L6, DIS3L2, DISP3, DMTN, DNAH12, DNAH5, DNMBP, DOCK10, DOCK6, DRAM1, DRC1, EDEM3, EFCAB5, EGF, EHD1, EHD3, ELN, EMCN, ENTPD8, EPHA1, EPHB3, EXOC4, EXPH5, FAAP20, FBXL13, FCGBP, FCN3, FES, FIGN, FOSL2, FRG2C, FURIN, GEN1, GOLGA8S, GP1BB, GPR152, GRINA, GRK4, GTF2F2, H2AC12, H2AC6, H2BC12, HBE1, HBG2, HCN1, HCN2, HMCN2, HP, HSPG2, HTR3C, HUWE1, IAH1, IDH3B, IGLL5, IGSF22, IL2RG, INO80B, INPP1, IRAG2, ISLR2, ITGAL, ITGAV, ITGB1BP1, KCNH4, KLC4, KLRC2, LACC1, LAMA1, LANCL1, LDLR, LRATD1, LRP3, LRRC17, MALRD1, MAN1B1, MAP2K1, MAP3K6, MCF2L, METTL27, MFSD2B, MICAL3, MNT, MOGS, MRC2, MTUS2, MTX1, MUC3A, MYL6, MYL6B, MYT1L, NAV2, NAXD, NBPF1, NCAPH2, NOP56, NOVA2, NOXA1, NRK, NT5C1A, NXF2B, OR8B2, OR8U1, OTUD5, OVOL1, P4HA2, PAFAH1B3, PARP10, PCDHB1, PCDHB11, PCDHB12, PCDHB13, PER3, PEX26, PHYH, PIGL, PIM2, PINLYP, PIPOX, PITPNB, PKD2L1, PLPPR2, POLR2A, POLR2J3, PPP6R3, PRKCZ, PRR19, PSMA8, PTCHD1, PTK2, PTPRD, PTPRF, PTPRT, PUDP, RAB10, RAB1A, RAB36, RAB37, RAPGEF1, RASGEF1B, RBBP8, RBFOX3, RCC1L, RFPL4AL1, RFX4, RGS7BP, RHBDL1, RHOT2, RP1L1, RPSA, RRP1B, RYR1, SCN4B, SEMA3A, SEPHS2, SGK1, SGSM2, SH3BP4, SKA3, SLC26A5, SLC36A1, SLC5A12, SLC5A9, SLC7A10, SMARCC2, SMC5, SMC6, SNAPC5, SORT1, SPATA31C2, SPTAN1, SPTBN4, ST6GALNAC2, STAB1, STAG3, TAF1D, TASOR, TCP11X2, TDRD5, TEKT3, TENM2, TGFB1, THBS3, TM4SF19, TMC1, TONSL, TRHDE, TRIL, TRIM63, TRIM64C, TUBA8, TXNL4B, UBAC1, UHRF1, USP22, UTS2, WBP1, WDCP, WDR90, XCL1, XRCC1, XRN1, ZDHHC8, ZFHX3, ZFP30, ZFPM2, ZFYVE1, ZGRF1, ZNF208, ZNF540, ZNF71
Column: BLOODA_ADV-2023-012291-mmc2.xlsx-SUDHL2_SNV_replicate1-SYMBOL

Genes (278): ABAT, ABCA2, ACAP1, ACTR3B, ADAM17, ADAMTS3, ADAP2, ADPRHL1, AIDA, AK2, ANKRD27, ANKRD36, ANKS1B, ARHGAP21, ARL6IP5, ASPG, ASXL2, ATP11A, ATP6V1C2, ATXN2L, BCOR, BRD9, BTBD3, CA12, CABP4, CACNA1A, CACNA2D1, CAMSAP1, CAPN14, CAPN2, CASTOR2, CATSPERG, CCDC122, CCDC188, CCDC97, CCN2, CCT6B, CD300LF, CDC14B, CDHR3, CEP152, CEP295, CEP68, CHCHD3, CIC, CNNM2, COL12A1, COL16A1, COL4A2, COL4A6, COL6A3, CPM, CPN1, CPPED1, CROCC, CRYBB2, CUBN, CUL7, CXorf65, CYP2A13, CYP2C19, CYP2S1, CYP4A11, CYTH4, DAD1, DDX23, DENND2A, DGAT2L6, DIS3L2, DISP3, DMTN, DNAH12, DNAH5, DNMBP, DOCK10, DOCK6, DRAM1, DRC1, EDEM3, EFCAB5, EGF, EHD1, EHD3, ELN, EMCN, ENTPD8, EPHA1, EPHB3, EXOC4, EXPH5, FAAP20, FBXL13, FCGBP, FCN3, FES, FIGN, FOSL2, FRG2C, FURIN, GEN1, GOLGA8S, GP1BB, GPR152, GRINA, GRK4, GTF2F2, H2AC12, H2AC6, H2BC12, H2BC4, HBE1, HBG2, HCN1, HCN2, HMCN2, HP, HSPG2, HTR3C, HUWE1, IAH1, IDH3B, IGLL5, IGSF22, IL2RG, INO80B, INPP1, IRAG2, ISLR2, ITGAL, ITGAV, ITGB1BP1, KCNH4, KLC4, KLRC2, LACC1, LAMA1, LANCL1, LDLR, LRATD1, LRP3, LRRC17, MALRD1, MAN1B1, MAP2K1, MAP3K6, MCF2L, METTL27, MFSD2B, MICAL3, MNT, MOGS, MRC2, MTUS2, MTX1, MUC3A, MYL6, MYL6B, MYT1L, NAV2, NAXD, NBPF1, NCAPH2, NOP56, NOVA2, NOXA1, NRK, NT5C1A, NXF2B, OR8B2, OR8U1, OTUD5, OVOL1, P4HA2, PAFAH1B3, PARP10, PCDHB1, PCDHB11, PCDHB12, PCDHB13, PER3, PEX26, PHYH, PIGL, PIM2, PINLYP, PIPOX, PITPNB, PKD2L1, PLPPR2, POLR2A, PPP6R3, PRKCZ, PRR19, PSMA8, PTCHD1, PTK2, PTPRD, PTPRF, PTPRT, PUDP, RAB10, RAB1A, RAB36, RAB37, RAPGEF1, RASGEF1B, RBBP8, RBFOX3, RCC1L, RFPL4AL1, RFX4, RGS7BP, RHBDL1, RHOT2, RP1L1, RPSA, RRP1B, RYR1, SCN4B, SEMA3A, SEPHS2, SEPTIN5, SGK1, SGSM2, SH3BP4, SKA3, SLC26A5, SLC36A1, SLC5A12, SLC5A9, SLC7A10, SMARCC2, SMC5, SMC6, SNAPC5, SORT1, SPATA31C2, SPTAN1, SPTBN4, ST6GALNAC2, STAB1, STAG3, TAF1D, TASOR, TCP11X2, TDRD5, TEKT3, TENM2, TGFB1, THBS3, TM4SF19, TMC1, TONSL, TRHDE, TRIL, TRIM63, TRIM64C, TUBA8, TXNL4B, UBAC1, UHRF1, USP22, UTS2, WBP1, WDCP, WDR90, XCL1, XRCC1, XRN1, ZDHHC8, ZFHX3, ZFP30, ZFPM2, ZFYVE1, ZGRF1, ZNF208, ZNF540, ZNF71
Column: BLOODA_ADV-2023-012291-mmc2.xlsx-SUDHL2_SNV_replicate1-Gene

Genes (279): ABAT, ABCA2, ACAP1, ACTR3B, ADAM17, ADAMTS3, ADAP2, ADPRHL1, AIDA, AK2, ANKRD27, ANKRD36, ANKS1B, ARHGAP21, ARL6IP5, ASPG, ASXL2, ATP11A, ATP6V1C2, ATXN2L, BCOR, BRD9, BTBD3, CA12, CABP4, CACNA1A, CACNA2D1, CAMSAP1, CAPN14, CAPN2, CASTOR2, CATSPERG, CCDC122, CCDC188, CCDC97, CCN2, CCT6B, CD300LF, CDC14B, CDHR3, CEP152, CEP295, CEP68, CHCHD3, CIC, CNNM2, COL12A1, COL16A1, COL4A2, COL4A6, COL6A3, CPM, CPN1, CPPED1, CROCC, CRYBB2, CUBN, CUL7, CXorf65, CYP2A13, CYP2C19, CYP2S1, CYP4A11, CYTH4, DAD1, DDX23, DENND2A, DGAT2L6, DIS3L2, DISP3, DMTN, DNAH12, DNAH5, DNMBP, DOCK10, DOCK6, DRAM1, DRC1, EDEM3, EFCAB5, EGF, EHD1, EHD3, ELN, EMCN, ENTPD8, EPHA1, EPHB3, EXOC4, EXPH5, FAAP20, FBXL13, FCGBP, FCN3, FES, FIGN, FOSL2, FRG2C, FURIN, GEN1, GOLGA8S, GP1BB, GPR152, GRINA, GRK4, GTF2F2, H2AC12, H2AC6, H2BC12, H2BC4, HBE1, HBG2, HCN1, HCN2, HMCN2, HP, HSPG2, HTR3C, HUWE1, IAH1, IDH3B, IGLL5, IGSF22, IL2RG, INO80B, INPP1, IRAG2, ISLR2, ITGAL, ITGAV, ITGB1BP1, KCNH4, KLC4, KLRC2, LACC1, LAMA1, LANCL1, LDLR, LRATD1, LRP3, LRRC17, MALRD1, MAN1B1, MAP2K1, MAP3K6, MCF2L, METTL27, MFSD2B, MICAL3, MNT, MOGS, MRC2, MTUS2, MTX1, MUC3A, MYL6, MYL6B, MYT1L, NAV2, NAXD, NBPF1, NCAPH2, NOP56, NOVA2, NOXA1, NRK, NT5C1A, NXF2B, OR8B2, OR8U1, OTUD5, OVOL1, P4HA2, PAFAH1B3, PARP10, PCDHB1, PCDHB11, PCDHB12, PCDHB13, PER3, PEX26, PHYH, PIGL, PIM2, PINLYP, PIPOX, PITPNB, PKD2L1, PLPPR2, POLR2A, POLR2J3, PPP6R3, PRKCZ, PRR19, PSMA8, PTCHD1, PTK2, PTPRD, PTPRF, PTPRT, PUDP, RAB10, RAB1A, RAB36, RAB37, RAPGEF1, RASGEF1B, RBBP8, RBFOX3, RCC1L, RFPL4AL1, RFX4, RGS7BP, RHBDL1, RHOT2, RP1L1, RPSA, RRP1B, RYR1, SCN4B, SEMA3A, SEPHS2, SEPTIN5, SGK1, SGSM2, SH3BP4, SKA3, SLC26A5, SLC36A1, SLC5A12, SLC5A9, SLC7A10, SMARCC2, SMC5, SMC6, SNAPC5, SORT1, SPATA31C2, SPTAN1, SPTBN4, ST6GALNAC2, STAB1, STAG3, TAF1D, TASOR, TCP11X2, TDRD5, TEKT3, TENM2, TGFB1, THBS3, TM4SF19, TMC1, TONSL, TRHDE, TRIL, TRIM63, TRIM64C, TUBA8, TXNL4B, UBAC1, UHRF1, USP22, UTS2, WBP1, WDCP, WDR90, XCL1, XRCC1, XRN1, ZDHHC8, ZFHX3, ZFP30, ZFPM2, ZFYVE1, ZGRF1, ZNF208, ZNF540, ZNF71
Column: BLOODA_ADV-2023-012291-mmc2.xlsx-SUDHL2_SNV_replicate1-HGNC_ID

Genes (268): ABAT, ABCC2, ACAP1, ADAM17, ADAMDEC1, ADAMTS3, ADAP2, ADCY9, AFDN, AHCY, AK2, AKAP8, ALDH7A1, ALX4, AMPD1, ANAPC1, ANK2, ANKS1B, ARHGDIG, ART1, ATP11A, ATP13A5, ATP2A1, ATP6V1F, ATXN2L, BAD, BCOR, BMF, BRD4, BTBD3, C17orf107, C1QTNF8, C1orf167, C2CD3, CA12, CACNA1A, CACNA2D1, CAMSAP1, CAPN14, CCDC188, CCN2, CD300LF, CDC123, CDC14B, CDC14C, CDR2, CELF6, CEP152, CHRNE, CHSY3, CNNM2, CNTN5, CNTNAP3B, COBL, COL12A1, COL16A1, COL4A1, COL4A6, COL6A1, COL6A2, COL6A3, CPN1, CPPED1, CPS1, CUBN, CYP2A13, CYP2C19, CYP2S1, DENND2A, DHRS4, DHRS4L2, DISP3, DLGAP3, DNAH5, DNMBP, DNMT3A, DOCK10, DUSP3, ECM1, EFCAB5, EHD1, EIF4A2, ENTPD8, EPHA1, EPHB3, ERAS, EVA1B, EXPH5, FAAP20, FAHD2B, FAM234A, FBXO32, FBXO41, FCGBP, FCN3, FIGN, FOXP2, FRG2C, GABRQ, GEN1, GGN, GOLGA8O, GORAB, GPR107, GPR137, GPR180, GRM4, GTF2F1, GTF3C2, H1-4, H2AC12, H2BC12, H2BC5, HADHB, HAPLN4, HBG1, HBG2, HCCS, HCN2, HDAC6, HOOK2, IAH1, IFT80, IGSF22, IPO5, IRAG2, ISLR2, ITGAV, ITGB1BP1, KCNK4, KCP, KNTC1, KRTAP5-11, KYAT1, LAMA1, LAMA2, LANCL1, LDLR, LRATD1, LRRC8B, MALRD1, MAP2K3, MAP3K6, MAP3K9, MAST1, MCF2L, MICAL3, MINK1, MNMIP1, MPV17, MUC12, MUC19, MUC3A, MYL6, MYL6B, NANS, NAXD, NBPF1, NCAPH2, NOXA1, NRDE2, NRK, NTM, NUB1, NXF2B, NXF3, OR10H3, OR14A16, OR8B2, OR8G3, OTUD5, P2RX6, PANK2, PAX2, PCDHB11, PCSK1N, PCSK5, PDZD9, PHYH, PIM2, PIPOX, PITPNB, PLPPR2, POLR2J3, PPP2R2C, PPP3CA, PPP6R3, PRKAG2, PRKCZ, PSMA8, PSMD8, PTCHD1, PTPN5, PTPRG, PYGO2, RAB37, RANBP10, RBBP8, RBFOX3, REG3A, RFX4, RGS11, RNF144A, ROBO3, ROCK1, RPS6KA6, RPSA, RTN4, RTTN, RUNX1T1, RYR1, SCN4B, SEMA3A, SGK1, SHC1, SIDT2, SLC13A4, SLC26A5, SLC36A1, SLC5A9, SLC7A4, SMARCC2, SMC5, SMC6, SNAPC4, SOD3, SORT1, SPATA31C2, SPC24, SPRED3, TARS2, TCP11X2, TECTA, TEKT3, TENM2, TFAP2D, TM2D3, TMEM116, TNIK, TNPO3, TPP2, TRHDE, TRIB2, TRIL, TRIM14, TRIM42, TRIM63, TRIM64C, TRIOBP, TSNAXIP1, UBAC1, UBE2H, UNC93B1, UQCRC2, USP22, USP47, USP6, UTP6, WASHC2A, WDR86, ZDHHC8, ZFP30, ZFPM2, ZGRF1, ZNF208, ZNF367, ZNF540, ZSCAN10
Column: BLOODA_ADV-2023-012291-mmc2.xlsx-SUDHL2_SNV_replicate2-SYMBOL

Genes (269): ABAT, ABCC2, ACAP1, ADAM17, ADAMDEC1, ADAMTS3, ADAP2, ADCY9, AFDN, AHCY, AK2, AKAP8, ALDH7A1, ALX4, AMPD1, ANAPC1, ANK2, ANKS1B, ARHGDIG, ART1, ATP11A, ATP13A5, ATP2A1, ATP6V1F, ATXN2L, BAD, BCOR, BMF, BRD4, BTBD3, C17orf107, C1QTNF8, C1orf167, C2CD3, CA12, CACNA1A, CACNA2D1, CAMSAP1, CAPN14, CCDC188, CCN2, CD300LF, CDC123, CDC14B, CDC14C, CDR2, CELF6, CEP152, CHRNE, CHSY3, CNNM2, CNTN5, CNTNAP3B, COBL, COL12A1, COL16A1, COL4A1, COL4A6, COL6A1, COL6A2, COL6A3, CPN1, CPPED1, CPS1, CUBN, CYP2A13, CYP2C19, CYP2S1, DENND2A, DHRS4, DHRS4L2, DISP3, DLGAP3, DNAH5, DNMBP, DNMT3A, DOCK10, DUSP3, ECM1, EFCAB5, EHD1, EIF4A2, ENTPD8, EPHA1, EPHB3, ERAS, EVA1B, EXPH5, FAAP20, FAHD2B, FAM234A, FBXO32, FBXO41, FCGBP, FCN3, FIGN, FOXP2, FRG2C, GABRQ, GEN1, GGN, GOLGA8O, GORAB, GPR107, GPR137, GPR180, GRM4, GTF2F1, GTF3C2, H1-4, H2AC12, H2BC12, H2BC5, HADHB, HAPLN4, HBG1, HBG2, HCCS, HCN2, HDAC6, HOOK2, IAH1, IFT80, IGSF22, IPO5, IRAG2, ISLR2, ITGAV, ITGB1BP1, KCNK4, KCP, KNTC1, KRTAP5-11, KYAT1, LAMA1, LAMA2, LANCL1, LDLR, LRATD1, LRRC8B, MALRD1, MAP2K3, MAP3K6, MAP3K9, MAST1, MCF2L, MICAL3, MINK1, MNMIP1, MPV17, MUC12, MUC19, MUC3A, MYL6, MYL6B, NANS, NAXD, NBPF1, NCAPH2, NOXA1, NRDE2, NRK, NTM, NUB1, NXF2B, NXF3, OR10H3, OR14A16, OR8B2, OR8G3, OTUD5, P2RX6, PANK2, PAX2, PCDHB11, PCSK1N, PCSK5, PDZD9, PHYH, PIM2, PIPOX, PITPNB, PLPPR2, PPP2R2C, PPP3CA, PPP6R3, PRKAG2, PRKCZ, PSMA8, PSMD8, PTCHD1, PTPN5, PTPRG, PYGO2, RAB37, RANBP10, RBBP8, RBFOX3, REG3A, RFX4, RGS11, RNF144A, ROBO3, ROCK1, RPS6KA6, RPSA, RTN4, RTTN, RUNX1T1, RYR1, SCN4B, SEMA3A, SEPTIN7, SGK1, SHC1, SIDT2, SLC13A4, SLC26A5, SLC36A1, SLC5A9, SLC7A4, SMARCC2, SMC5, SMC6, SNAPC4, SOD3, SORT1, SPATA31C2, SPC24, SPMIP1, SPRED3, TARS2, TCP11X2, TECTA, TEKT3, TENM2, TFAP2D, TM2D3, TMEM116, TNIK, TNPO3, TPP2, TRHDE, TRIB2, TRIL, TRIM14, TRIM42, TRIM63, TRIM64C, TRIOBP, TSNAXIP1, UBAC1, UBE2H, UNC93B1, UQCRC2, USP22, USP47, USP6, UTP6, WASHC2A, WDR86, ZDHHC8, ZFP30, ZFPM2, ZGRF1, ZNF208, ZNF367, ZNF540, ZSCAN10
Column: BLOODA_ADV-2023-012291-mmc2.xlsx-SUDHL2_SNV_replicate2-Gene

Genes (269): ABAT, ABCC2, ACAP1, ADAM17, ADAMDEC1, ADAMTS3, ADAP2, ADCY9, AFDN, AHCY, AK2, AKAP8, ALDH7A1, ALX4, AMPD1, ANAPC1, ANK2, ANKS1B, ARHGDIG, ART1, ATP11A, ATP13A5, ATP2A1, ATP6V1F, ATXN2L, BAD, BCOR, BMF, BRD4, BTBD3, C17orf107, C1QTNF8, C1orf167, C2CD3, CA12, CACNA1A, CACNA2D1, CAMSAP1, CAPN14, CCDC188, CCN2, CD300LF, CDC123, CDC14B, CDC14C, CDR2, CELF6, CEP152, CHRNE, CHSY3, CNNM2, CNTN5, CNTNAP3B, COBL, COL12A1, COL16A1, COL4A1, COL4A6, COL6A1, COL6A2, COL6A3, CPN1, CPPED1, CPS1, CUBN, CYP2A13, CYP2C19, CYP2S1, DENND2A, DHRS4, DHRS4L2, DISP3, DLGAP3, DNAH5, DNMBP, DNMT3A, DOCK10, DUSP3, ECM1, EFCAB5, EHD1, EIF4A2, ENTPD8, EPHA1, EPHB3, ERAS, EVA1B, EXPH5, FAAP20, FAHD2B, FAM234A, FBXO32, FBXO41, FCGBP, FCN3, FIGN, FOXP2, FRG2C, GABRQ, GEN1, GGN, GOLGA8O, GORAB, GPR107, GPR137, GPR180, GRM4, GTF2F1, GTF3C2, H1-4, H2AC12, H2BC12, H2BC5, HADHB, HAPLN4, HBG1, HBG2, HCCS, HCN2, HDAC6, HOOK2, IAH1, IFT80, IGSF22, IPO5, IRAG2, ISLR2, ITGAV, ITGB1BP1, KCNK4, KCP, KNTC1, KRTAP5-11, KYAT1, LAMA1, LAMA2, LANCL1, LDLR, LRATD1, LRRC8B, MALRD1, MAP2K3, MAP3K6, MAP3K9, MAST1, MCF2L, MICAL3, MINK1, MNMIP1, MPV17, MUC12, MUC19, MUC3A, MYL6, MYL6B, NANS, NAXD, NBPF1, NCAPH2, NOXA1, NRDE2, NRK, NTM, NUB1, NXF2B, NXF3, OR10H3, OR14A16, OR8B2, OR8G3, OTUD5, P2RX6, PANK2, PAX2, PCDHB11, PCSK1N, PCSK5, PDZD9, PHYH, PIM2, PIPOX, PITPNB, PLPPR2, POLR2J3, PPP2R2C, PPP3CA, PPP6R3, PRKAG2, PRKCZ, PSMA8, PSMD8, PTCHD1, PTPN5, PTPRG, PYGO2, RAB37, RANBP10, RBBP8, RBFOX3, REG3A, RFX4, RGS11, RNF144A, ROBO3, ROCK1, RPS6KA6, RPSA, RTN4, RTTN, RUNX1T1, RYR1, SCN4B, SEMA3A, SEPTIN7, SGK1, SHC1, SIDT2, SLC13A4, SLC26A5, SLC36A1, SLC5A9, SLC7A4, SMARCC2, SMC5, SMC6, SNAPC4, SOD3, SORT1, SPATA31C2, SPC24, SPRED3, TARS2, TCP11X2, TECTA, TEKT3, TENM2, TFAP2D, TM2D3, TMEM116, TNIK, TNPO3, TPP2, TRHDE, TRIB2, TRIL, TRIM14, TRIM42, TRIM63, TRIM64C, TRIOBP, TSNAXIP1, UBAC1, UBE2H, UNC93B1, UQCRC2, USP22, USP47, USP6, UTP6, WASHC2A, WDR86, ZDHHC8, ZFP30, ZFPM2, ZGRF1, ZNF208, ZNF367, ZNF540, ZSCAN10
Column: BLOODA_ADV-2023-012291-mmc2.xlsx-SUDHL2_SNV_replicate2-HGNC_ID

Paper: PMC11699082 (part 1 of 2)
